Paper: PMC5819706
Gene lists read by software from the paper's tables and supplementary files (Rummagene). Names were converted to human gene symbols, whatever the organism studied; row order is not kept.

Column: 13000_2018_Article_692.nxml--Bone_marrow_aspirate
Genes (6): BRAF, TRAF3, IGH, PTPRO, MAP3K6, KRAS

Column: 13000_2018_Article_692.nxml--Soft_tissue
Genes (5): MAP3K6, BRAF, IGH, NF1, KRAS
